Source: Rummagene, which extracts columns of genes from supplementary tables. Genes are given as human symbols even where the study used another organism, and not in the table's order.

Genes (17): CERKL, PDE6B, TOPORS, USH2A, RHO, HGSNAT, TULP1, CNGA1, RP2, ABCA4, DHDDS, NR2E3, CNGB1, PROM1, PRPH2, PRPF31, CRX
Column: genes-08-00256.nxml--Gene
Caption: the most commonly identified gene associated with pericentral RP, to date, across studies (see **Table 3**)  Genes identified in patients with pericentral RP (this study), pericentral retinal degeneration [19], or pericentral retinal dystrophy [23,25], with numbers of probands solved by each geneRHOUSH2AHGSNATPDE6BCNGA1CNGB1NR2E3PRPF31RP2 carrierTULP1ABCA4CERKLCRXDHDDSPROM1PRPH2TOPORSTotal

Genes (16): MKS1, HGSNAT, CNGA1, RP2, TRPM1, COL11A1, TULP1, PDE6B, NR2E3, OPA1, ROM1, BBS9, CNGB1, USH2A, RHO, PRPF31
Column: genes-08-00256.nxml--Unnamed_1

Genes (15): MKS1, TRPM1, NR2E3, USH2A, RHO, PRPF31, HGSNAT, TULP1, CNGB1, CNGA1, BBS9, COL11A1, ROM1, PDE6B, OPA1
Column: genes-08-00256-s001.xlsx-Sup_Table_1_-_genotypes_w_anno-Unnamed_2
Caption: Click here for additional data file

Genes (238): WDR93, LRRC10B, BARD1, SYN1, ZNF787, RPUSD4, ACOT2, ACO1, PCDHGA12, CORO1B, KRTAP4-7, LRP1, HASPIN, MEX3D, KNDC1, CASKIN2, WDR73, RBBP9, PSMD2, ERMP1, RPGR, MYBPH, C10orf95, PLCD1, MUC6, ZXDC, ATXN2, IL33, ZNF865, CHD1, FCER2, CFTR, MUC2, FOXD3, HECA, CNKSR2, UNC45B, GIMAP7, CTSD, NKX2-4, SPRR3, SLC6A18, TNXB, UNC45A, TM9SF3, GRK2, SLCO1C1, ZBED6, AJM1, AOX1, MAPK1, GPR139, CRTC2, NT5DC3, ASB14, OSBP, CACNA2D4, SPPL3, P3H1, CHMP4C, PAX2, TMEM151A, TGFBI, HSPA9, CRB2, ZDHHC2, ZNF280A, RRBP1, CHD3, CCDC172, TCEAL6, PLXNC1, CRACDL, TECTA, SOWAHA, ZNF367, PRSS12, FAM184A, MMP9, RPS6KA4, NUAK1, ZNF701, TERF2IP, STAT5B, SLC26A6, CLCNKB, HAVCR1, RAB32, ZBTB10, GAP43, HRH4, ZFP92, PPID, PLEKHN1, RIPK2, ZSWIM3, CCDC158, SLC39A2, NF1, SIRPG, SPMIP2, STAB2, AQP11, ZNF880, CCER1, C2CD4D, ZNF493, KAT8, MX1, SRP68, LYPD1, CCDC166, UPF3A, NUDT19, CCDC89, MCM3, CREG2, HS3ST4, ZFHX3, MAMDC4, CERT1, INPP5J, SLC22A24, NSUN6, WDR87, ZNF254, KIF7, GEN1, RALGAPA1, MIB2, MTRF1L, PAX1, SH2B3, CPT2, DMXL2, MYBPC2, ZNF573, CLEC9A, SZT2, CACNB2, GSN, MYO15A, GPR20, PPT1, VTA1, SKIC3, GPR151, NIPA1, GBX1, MAP2K4, GPBAR1, TYRP1, SLC60A2, SVOPL, DNAH12, SART1, ATXN3L, ZDHHC1, OR5H15, CRISP3, OBSCN, ERAP1, PDHX, AMIGO1, KRT75, PHOX2A, ERI3, LRRC55, OR2AK2, BHLHE41, HLA-DRB1, PGLYRP4, MUC16, TMEM37, RNF182, MESP1, CTBP2, ZSWIM4, PCDHGA9, GSK3A, CCDC9, MYH15, HES5, RBM15B, MAP6, SON, CD180, HDLBP, PINK1, CDC42BPG, GLDC, MYH1, TMEM121, MAML1, KRT12, TAS2R41, TKFC, NES, PCDHB4, THAP7, TUBB1, FMN1, BCL6, OR4C16, GDF7, ZNF844, IRAK3, KCNK7, TTC9B, KRAS, TOGARAM2, ASPSCR1, COL7A1, CACNA1F, ZACN, SMCHD1, ATP2C2, PHOX2B, HOXB2, BRWD1, OR4D9, KRT10, LY75-CD302, TENM1, CDC25C, UNCX, NIPAL4, RP1L1, ARID1A, SLC34A3, ZNF534, PDE11A, WDR81, FZD1, NUGGC, NKX2-3, BPIFA3, RBM42
Column: genes-08-00256-s001.xlsx-Sup_T2_burden_dom_w_no_sift_pph-Gene
Caption: Click here for additional data file

Genes (99): NHS, HGSNAT, TCP11, AMER1, IL12RB2, PPP1R12C, HLA-DQA1, TREX2, ZNF229, ATOSB, PRSS16, DHRS12, RPS3, KLHL34, BCL6, TRIM46, RHBDF2, ATP1B4, MIPEP, LAIR1, COL5A1, ARHGEF28, COL27A1, COL21A1, C8orf58, TUBA8, MGME1, IFT70A, VASN, LRP1, PCDH7, TECPR2, SHROOM2, BRCA2, UNKL, FYCO1, KRT4, FOXP3, L3MBTL2, PNCK, NFATC3, AHNAK2, STARD8, NUDT19, SRPK1, OR51M1, NFIC, AKR1C1, LAMA5, AXDND1, NCF2, PRG4, TSC1, SYNE2, ZIC5, CGREF1, OR4N2, CCDC40, SNX27, CCDC66, MFSD2B, SLX4, PNMA3, RIMS2, CENPE, PLIN3, TRO, CEP350, ATP11C, MAMDC4, OR2AK2, USP11, PLXNB3, ARVCF, ZDHHC19, UBA1, PATJ, CCDC22, F8, SHB, DNASE1L3, OBSCN, TAF1, TENM1, UBR2, CHD3, TFRC, HELZ2, ZNF74, FBXL8, DNAH3, XPNPEP2, COL6A6, DCHS2, SBF1, RPGR, ADGRV1, RIPK2, TTC7A
Column: genes-08-00256-s001.xlsx-Sup_Table_3_burden_recessive-Gene
Caption: Click here for additional data file

Paper: PMC5664106
